Gene lists read by software from the paper's tables and supplementary files (Rummagene). Names were converted to human gene symbols, whatever the organism studied; row order is not kept.

Genes (49): PERP, SOCS3, IER2, NACA, DUSP1, EIF3E, FOSB, CDKN1A, UBC, FGF7, ZFP36, EGR1, BTG2, JUNB, KLF6, GADD45B, MYC, CIRBP, CITED2, COX4I1, SCPEP1, ATP1B1, DEFB1, KLF10, ATF3, FAU, SERTAD1, TOB1, HSPA1B, LGALS3, CD9, SGK1, EIF1, H3-3B, CCNL1, HES1, JUN, EFNA1, PNRC1, MT1X, FOS, RPL34, MT2A, CEBPD, TACSTD2, PPP1R15A, ATP1A1, MT1E, HSPA1A
Column: 41467_2024_52990_MOESM4_ESM.xlsx-Figure_3_Supp_Table_3_and_4-Differential_gene_expression_Fig_3Aii_top_50_genes_listed_by_fold_change

Genes (49): HLA-C, IFI27, TMSB10, STAT1, PFN1, IFI44L, TUBB, MT-CYB, TAGLN2, IFITM3, MT-CO1, PTTG1, S100A6, CCL4, S100A16, MIF, KRT6B, S100A11, HLA-B, KRT6A, PSME2, IFITM2, S100A10, ARF1, SNRPG, ISG15, MT-CO2, PLAAT4, VIM, LY6E, CST3, IFITM1, MYL6, HMGN2, TUBA1B, HLA-A, MT-ND4L, MT-CO3, LGALS7B, IFI6, GSTP1, GAPDH, PSMB9, CD74, DCD, PSME1, B2M, ENO1, SH3BGRL3
Column: 41467_2024_52990_MOESM4_ESM.xlsx-Figure_3_Supp_Table_3_and_4-Unnamed_6

Genes (49): S100A4, FOS, RPS27A, RPS21, JUNB, MCL1, TUBA4A, SC5D, TXNIP, SELENOK, S100A10, FTH1, TSC22D3, BTG1, KLF2, MT-ND3, CXCR4, CCNH, EIF1, SRGN, FKBP5, KLRB1, CITED2, MT-ND4, IDI1, RPL32, SLC2A3, DDIT4, PHLDA1, MT-ATP6, ZFP36, DUSP2, IL7R, CD69, TGFB1, RPL39, RPL21, LMNA, CRYBG1, DNAJB6, CDKN1A, DUSP1, ANXA1, PTGER4, RPL34, RPL30, ZFP36L2, RPL36A, RGCC
Column: 41467_2024_52990_MOESM4_ESM.xlsx-Figure_3_Supp_Table_3_and_4-Unnamed_11

Genes (49): PSMB9, GBP2, RUNX3, CCL5, IFI6, ACP5, SLA2, RNF213, SH2D2A, DEK, HNRNPDL, ISG15, ATP5MC2, GZMB, KLRC1, CD7, IFITM3, PTMS, SELL, TIGIT, APOBEC3G, CORO1A, GALNT2, PSMB10, FCGR3A, LIMD2, CD8A, MT2A, PSME2, LYST, CD74, XAF1, GIMAP7, UQCR10, LY6E, LAG3, EVL, PRF1, DCD, NKG7, IFITM1, CD27, HMGN2, DRAP1, CD8B, CBLB, SEC61B, PTPRCAP, GNLY
Column: 41467_2024_52990_MOESM4_ESM.xlsx-Figure_3_Supp_Table_3_and_4-Unnamed_15

Genes (48): ZNF331, HSPA8, RPS27, S1PR1, JUNB, RPL9, KLF3, FAM177A1, MT-ND1, FTH1, CXCR4, MT-CYB, RPL3, ZFP36, PDE4B, EEF1A1, MT-ND4L, DUSP1, MYADM, ANXA1, ZFP36L2, HSPE1, IER2, FOS, BTG1, IL7R, SLC2A3, DNAJB1, CREM, NR4A2, DUSP2, YPEL5, EZR, TUBA4A, MT-ND3, MATK, GZMK, LTB, GZMM, LMNA, MBP, TAGAP, CD5, PABPC1, RPL30, GPR183, CCR7, LEPROTL1
Column: 41467_2024_52990_MOESM4_ESM.xlsx-Figure_3_Supp_Table_3_and_4-Differential_gene_expression_Fig_3Biii_top_50_genes_listed_by_fold_change

Genes (48): LAYN, CBLB, GNLY, CD27, MTSS1, GAPDH, IGFLR1, CD8A, MT2A, FCGR3A, STMN1, CD8B, CHST12, TNFRSF9, PHLDA1, CD59, LYST, PPM1G, NKG7, CD63, TIGIT, CD70, LAG3, SNX9, CTLA4, ANP32B, ENTPD1, PTMS, HMGN2, GZMB, TPI1, AHI1, FKBP1A, HMOX1, LSP1, BHLHE40, GALNT2, LGALS1, RAB27A, ACP5, MT1E, DUSP4, KLRC1, PKM, BATF, PRF1, APOBEC3G, HAVCR2
Column: 41467_2024_52990_MOESM4_ESM.xlsx-Figure_3_Supp_Table_3_and_4-Unnamed_39

Genes (48): GZMK, ZFP36L2, CD48, LYAR, EEF1B2, TPT1, HLA-DRB1, RPL14, LTB, RPL30, TC2N, RIPOR2, CD69, DUSP1, EEF1A1, AOAH, RPS23, GIMAP4, IL7R, RPS3, CXCR4, BTG1, GLIPR2, HLA-DPA1, CNN2, GIMAP7, IL16, MCUB, TXNIP, SARAF, GIMAP1, GSTK1, CD52, EML4, GYPC, ITM2C, TAGAP, JUNB, RPS8, RPL28, RPS18, RPS3A, RPS12, STK17A, FYB1, MT2A, VIM, PARP8
Column: 41467_2024_52990_MOESM4_ESM.xlsx-Figure_3_Supp_Table_3_and_4-Unnamed_43

Genes (45): CD27, ACP5, GAPDH, LSP1, GZMB, S100A4, TNFRSF1B, HMOX1, SNX9, IFNG, PTMS, SERPINB1, CTLA4, TNFRSF9, KLRD1, CCL3, CBLB, LAYN, CCL4, PRF1, NKG7, LAG3, RUNX3, CD63, TIGIT, PHLDA1, ADGRG1, IGFLR1, RAB27A, ENTPD1, LYST, ITGA4, FCGR3A, GNLY, PGAM1, CD8A, RHOB, DUSP4, SIRPG, HAVCR2, HPGD, GALNT2, KLRC1, FAM3C, PKM
Column: 41467_2024_52990_MOESM4_ESM.xlsx-Figure_3_Supp_Table_3_and_4-Unnamed_47

Genes (47): TUBB, PFN1, FYB1, COTL1, AOAH, PARP8, GZMA, ABRACL, CD74, SLC25A5, MATK, CXCR3, LIME1, TUBA1B, RGL4, GIMAP4, LTB, ACTG1, ITM2C, VIM, MCUB, TC2N, CD52, CORO1A, HLA-DRA, CNN2, PSME2, HMGN2, LCP1, ACTB, FKBP11, HLA-DRB1, RHOF, GIMAP1, GYPC, IDH2, MT2A, ARHGDIB, IL16, GBP1, STK17A, ZFP36L2, GIMAP7, CD48, GLIPR2, GZMK, HLA-DQB1
Column: 41467_2024_52990_MOESM4_ESM.xlsx-Figure_4-Differential_gene_expression_Fig_4Aiii_top_50_genes_listed_by_fold_change

Genes (45): CD27, KLRD1, CTLA4, LYST, HMOX1, NKG7, ENTPD1, HPGD, CD59, PTMS, LAG3, SNX9, IGFLR1, PRF1, PHLDA1, SERPINB1, ADGRG1, CCL3, CCL4, TIGIT, HAVCR2, TSC22D3, KIR2DL4, JUN, KLRC1, LAYN, TNFRSF9, GNLY, RHOB, SIRPG, CD63, LSP1, GALNT2, CST7, ACP5, CBLB, GAPDH, CD70, FCGR3A, ITGA4, APLP2, IFNG, DUSP4, TNFRSF1B, FAM3C
Column: 41467_2024_52990_MOESM4_ESM.xlsx-Figure_4-Unnamed_6

Genes (13): NKG7, GZMA, KLRD1, IL7R, GZMK, TIGIT, GNLY, LAG3, TNFRSF9, IGFLR1, FCGR3A, PRF1, KLRC1
Column: 41467_2024_52990_MOESM4_ESM.xlsx-Figure_4-Signifcance_of_fucntionally_grouped_DEG_Fig4Bi_ii

Genes (7): STAT1, HLA-B, STAT2, CXCR4, HLA-C, CD74, STAT3
Column: 41467_2024_52990_MOESM4_ESM.xlsx-Figure_5-Unnamed_2

Genes (50): TIMP1, EEF2, EEF1B2, RPL4, RPL35A, INSIG1, CCL2, PID1, PPP1R14B, RPL10A, ENG, ATP13A3, YBX1, EIF5A, POLR2L, SDC2, FABP5, NPM1, RPLP0, IFI30, DDX21, RBM3, SERPINB2, PA2G4, PHLDA1, IL1RN, THBS1, RPS2, RPL5, BTG1, NUCLEOLIN, RPS5, RPL35, RPL21, VMO1, HIF1A, RPL6, RPL7, RPL14, EIF4A1, RPS18, FABP4, MAFB, RPL22, CXCL5, GADD45GIP1, RPS7, ANPEP, RPL7A, RGCC
Column: 41467_2024_52990_MOESM4_ESM.xlsx-Supp_Figure_3-Unnamed_2

Genes (50): SERPINA1, CTSS, GBP1, IFITM3, SOD2, SERPING1, HLA-C, C1QB, APOE, PSMB9, CALHM6, S100A4, MT2A, MT-ATP8, GBP5, IFITM2, HLA-B, C1QA, TMSB10, S100A8, MT-CO3, HLA-A, LYZ, GRN, HLA-DRB1, CRIP1, IFITM1, CD74, NCF1, TMEM176B, SAT1, HLA-DRA, APOC1, HLA-DQB1, VAMP5, CST3, HLA-DPA1, C1QC, B2M, TXN, S100A10, MT-CO1, CAPG, HLA-DPB1, MT-CO2, MT-ND3, SNX10, MT-ND4, IFI27, HLA-DQA1
Column: 41467_2024_52990_MOESM4_ESM.xlsx-Supp_Figure_3-Unnamed_6

Genes (6): APOC1, IFITM1, IFITM2, APOE, IFITM3, STAT1
Column: 41467_2024_52990_MOESM4_ESM.xlsx-Supp_Figure_3-Unnamed_12

Genes (24): KLRF1, IL7R, FCER1G, KLRB1, XCL1, IFITM3, DUSP1, BTG1, KLRD1, C1orf162, DDIT4, TXNIP, KLRC3, C1orf21, TCF7, CMC1, MATK, SH2D1B, FOS, TMIGD2, AREG, KIR3DL2, TYROBP, XCL2
Column: 41467_2024_52990_MOESM4_ESM.xlsx-Supp_Table_2-Unnamed_3; 41467_2024_52990_MOESM4_ESM.xlsx-Supp_Table_2-Unnamed_24

Genes (25): DUSP2, GZMM, HLA-DPA1, PPP1R14B, HLA-DPB1, HSPA1A, RPL3, LTB, TCF7, BTG1, DNAJB1, RGCC, FOS, CXCR4, TXNIP, DUSP1, KLRB1, CMC1, ZFP36L2, IL7R, EEF1A1, KLRG1, JUNB, ZFP36, JUN
Column: 41467_2024_52990_MOESM4_ESM.xlsx-Supp_Table_2-Unnamed_6

Genes (25): LAG3, GAPDH, GALNT2, LGALS1, GNLY, HAVCR2, HMGN2, TYMS, HMGB2, IFI27, UBE2C, ACP5, KLRC1, PRF1, H4C3, STMN1, TUBB, CD27, KIR2DL4, TUBA1B, H2AZ1, TIMD4, GZMA, CXCL13, GZMB
Column: 41467_2024_52990_MOESM4_ESM.xlsx-Supp_Table_2-Unnamed_9

Genes (24): SLA2, PLEC, IL7R, AUTS2, GLUL, ITM2B, LPAR6, RCBTB2, BTG1, RGS1, JAML, TCEAL4, PIK3IP1, STOM, GPR15, AREG, ABTB1, GCHFR, FXYD7, FKBP5, SAMSN1, RASD1, LGALS3, NT5E
Column: 41467_2024_52990_MOESM4_ESM.xlsx-Supp_Table_2-Unnamed_12

Genes (22): AKNA, FMNL1, CBLB, GRK2, CCDC88B, IKZF3, SYNE2, GNAS, INPP5D, MT-ND4, MT-CO1, NCOR2, CTSD, MYH9, ETS1, CNOT6L, RNF213, NKTR, MYO1F, USF2, MACF1, OGT
Column: 41467_2024_52990_MOESM4_ESM.xlsx-Supp_Table_2-Unnamed_15

Genes (25): S100A8, LYZ, FCER1G, TYROBP, C1QB, TXN, SAT1, S100A6, LGALS1, H1-4, CST3, AIF1, IFITM3, FTL, SERPING1, GLUL, H2AC13, HLA-DRA, CD14, RNASE1, FOS, C1QA, CXCL10, THBS1, C1QC
Column: 41467_2024_52990_MOESM4_ESM.xlsx-Supp_Table_2-Unnamed_18

Genes (25): TYROBP, FOS, CXCL10, CST3, COXFA4L3, RNASE1, C1QB, SERPING1, S100A9, HLA-DRB1, THBS1, AIF1, H1-4, GLUL, LYZ, FCER1G, HLA-DRA, C1QC, S100A8, H2AC13, SAT1, IFITM3, HLA-DQA1, C1QA, FTL
Column: 41467_2024_52990_MOESM4_ESM.xlsx-Supp_Table_2-Unnamed_21

Genes (6): CD3E, PTPRC, GZMB, CD27, CD8A, LAG3
Column: 41467_2024_52990_MOESM4_ESM.xlsx-Supp_FIgure_7-Unnamed_3

Paper: PMC11461852
